Paper: PMC9612946 (part 8 of 11)
Gene lists read by software from the paper's tables and supplementary files (Rummagene). Names were converted to human gene symbols, whatever the organism studied; row order is not kept.

Column: Table_4.XLSX-Neuronal_cell_type_specific-Unnamed_290
Caption: 2011; Werling et al., 2016. The genes in these gene sets are summarized in **Supplementary Table 4**  Click here for additional data file
Genes (5): SLC6A17, TUBB4A, SLITRK5, TMEM91, MYADM

Column: Table_4.XLSX-Neuronal_cell_type_specific-Unnamed_291
Caption: 2011; Werling et al., 2016. The genes in these gene sets are summarized in **Supplementary Table 4**  Click here for additional data file
Genes (5): TNFSF13B, NECAB1, SORL1, NAP1L2, GDAP1

Column: Table_4.XLSX-Neuronal_cell_type_specific-Unnamed_292
Caption: 2011; Werling et al., 2016. The genes in these gene sets are summarized in **Supplementary Table 4**  Click here for additional data file
Genes (5): RIT2, MLF2, SOWAHA, CELF4, TNNT1

Column: Table_4.XLSX-Neuronal_cell_type_specific-Unnamed_293
Caption: 2011; Werling et al., 2016. The genes in these gene sets are summarized in **Supplementary Table 4**  Click here for additional data file
Genes (5): SPEG, ZBTB18, GABRB3, GPRIN3, TOX2

Column: Table_4.XLSX-Neuronal_cell_type_specific-Unnamed_294
Caption: 2011; Werling et al., 2016. The genes in these gene sets are summarized in **Supplementary Table 4**  Click here for additional data file
Genes (5): TTC9B, PAK3, DISP2, TOX3, SPIN1

Column: Table_4.XLSX-Neuronal_cell_type_specific-Unnamed_295
Caption: 2011; Werling et al., 2016. The genes in these gene sets are summarized in **Supplementary Table 4**  Click here for additional data file
Genes (5): PSMA7, TRIM62, CHL1, SPINK8, HCN1

Column: Table_4.XLSX-Neuronal_cell_type_specific-Unnamed_296
Caption: 2011; Werling et al., 2016. The genes in these gene sets are summarized in **Supplementary Table 4**  Click here for additional data file
Genes (5): VGF, TRIM67, SCG2, AK5, SRGAP3

Column: Table_4.XLSX-Neuronal_cell_type_specific-Unnamed_297
Caption: 2011; Werling et al., 2016. The genes in these gene sets are summarized in **Supplementary Table 4**  Click here for additional data file
Genes (5): SSTR3, NOL4, TSPYL4, GRIN2A, GABBR2

Column: Table_4.XLSX-Neuronal_cell_type_specific-Unnamed_298
Caption: 2011; Werling et al., 2016. The genes in these gene sets are summarized in **Supplementary Table 4**  Click here for additional data file
Genes (5): RASGRP2, SSTR4, DCLK1, TTC39A, FKBP8

Column: Table_4.XLSX-Neuronal_cell_type_specific-Unnamed_299
Caption: 2011; Werling et al., 2016. The genes in these gene sets are summarized in **Supplementary Table 4**  Click here for additional data file
Genes (5): ATP6V1G1, SSX2IP, RAB3C, STX3, TTC39B

Column: Table_4.XLSX-Neuronal_cell_type_specific-Unnamed_300
Caption: 2011; Werling et al., 2016. The genes in these gene sets are summarized in **Supplementary Table 4**  Click here for additional data file
Genes (5): UBASH3B, ST7, PCLO, PEA15, CNTN1

Column: Table_4.XLSX-Neuronal_cell_type_specific-Unnamed_301
Caption: 2011; Werling et al., 2016. The genes in these gene sets are summarized in **Supplementary Table 4**  Click here for additional data file
Genes (5): SLC4A10, NHLH2, CDC42, ST8SIA3, UBFD1

Column: Table_4.XLSX-Neuronal_cell_type_specific-Unnamed_302
Caption: 2011; Werling et al., 2016. The genes in these gene sets are summarized in **Supplementary Table 4**  Click here for additional data file
Genes (5): OCIAD2, UBXN2A, FLOT1, STIM2, GALNT17

Column: Table_4.XLSX-Neuronal_cell_type_specific-Unnamed_303
Caption: 2011; Werling et al., 2016. The genes in these gene sets are summarized in **Supplementary Table 4**  Click here for additional data file
Genes (5): LINGO1, BSN, STXBP5, USP13, PCLO

Column: Table_4.XLSX-Glial_cell_type_specific-Unnamed_1
Caption: 2011; Werling et al., 2016. The genes in these gene sets are summarized in **Supplementary Table 4**  Click here for additional data file
Genes (15): ATP1A2, VCAN, GFAP, CLDN11, ADGRV1, AASS, C7, ERG28, FGF1, MOG, MAG, NAV3, GPR17, PRMT2IP, IL1B

Column: Table_4.XLSX-Glial_cell_type_specific-Unnamed_2
Caption: 2011; Werling et al., 2016. The genes in these gene sets are summarized in **Supplementary Table 4**  Click here for additional data file
Genes (15): NT5E, MEF2A, PREX2, TIMP1, GPC5, AQP4, TGFBR3, MOG, SLC44A1, ABCB9, NDRG2, MOBP, EPN2, TASL, SPMAP1

Column: Table_4.XLSX-Glial_cell_type_specific-Unnamed_3
Caption: 2011; Werling et al., 2016. The genes in these gene sets are summarized in **Supplementary Table 4**  Click here for additional data file
Genes (14): PHLPP1, CTNNA2, ACADVL, PLA2G7, XYLT1, HEPACAM, C19orf38, F13A1, ARLN, CST3, PLLP, ENPP6, ST6GAL1, LAMA2

Column: Table_4.XLSX-Glial_cell_type_specific-Unnamed_4
Caption: 2011; Werling et al., 2016. The genes in these gene sets are summarized in **Supplementary Table 4**  Click here for additional data file
Genes (14): RAB31, PTPRZ1, ABCA9, TF, MYOF, ACOT11, APBB1IP, SLC39A12, CASP9, CLDN11, DNAAF9, RORA, SLC1A3, AGT

Column: Table_4.XLSX-Glial_cell_type_specific-Unnamed_5
Caption: 2011; Werling et al., 2016. The genes in these gene sets are summarized in **Supplementary Table 4**  Click here for additional data file
Genes (15): IGFBP3, SOX6, ACSBG1, KIAA0930, DTNA, QKI, IFITM1, MEF2C, MBP, UGT8, MLC1, SLC1A3, ABCB1, MAG, AQP4

Column: Table_4.XLSX-Glial_cell_type_specific-Unnamed_6
Caption: 2011; Werling et al., 2016. The genes in these gene sets are summarized in **Supplementary Table 4**  Click here for additional data file
Genes (15): DIO2, FDXACB1, PLEKHH1, FYB1, ACSL3, IGF1, ABCC3, MAN2A1, SEMA5A, CARMIL1, CST3, MAL, LSAMP, F13A1, TMEM268

Column: Table_4.XLSX-Glial_cell_type_specific-Unnamed_7
Caption: 2011; Werling et al., 2016. The genes in these gene sets are summarized in **Supplementary Table 4**  Click here for additional data file
Genes (14): C1orf116, DOCK8, SLC4A4, PLEKHB1, C1S, ABHD15, FA2H, IGFBP5, TNR, MMD2, SLC14A1, FRMD4B, DBNDD2, ACSL6

Column: Table_4.XLSX-Glial_cell_type_specific-Unnamed_8
Caption: 2011; Werling et al., 2016. The genes in these gene sets are summarized in **Supplementary Table 4**  Click here for additional data file
Genes (15): NXPH1, TGFBR2, SGK2, AQP4, PLCL1, SCRG1, COL5A3, ACP5, ACSS1, ERBB3, PLXDC2, ALDH1L1, GPM6A, AAMDC, HBEGF

Column: Table_4.XLSX-Glial_cell_type_specific-Unnamed_9
Caption: 2011; Werling et al., 2016. The genes in these gene sets are summarized in **Supplementary Table 4**  Click here for additional data file
Genes (15): ENPP2, ITPR2, DPP6, LMTK1, S100A9, PITPNC1, BCAN, ADA, GLIS3, ALDOC, MAP3K5, PLP1, PTGDS, ACSS2, IL23A

Column: Table_4.XLSX-Glial_cell_type_specific-Unnamed_10
Caption: 2011; Werling et al., 2016. The genes in these gene sets are summarized in **Supplementary Table 4**  Click here for additional data file
Genes (15): SLC1A2, NR4A3, MBP, SLC6A13, DOCK4, ITM2C, CMTM5, ADAM33, ADCY2, ABCA2, MAP7, NOVA1, TTPA, MT3, NRG3

Column: Table_4.XLSX-Glial_cell_type_specific-Unnamed_11
Caption: 2011; Werling et al., 2016. The genes in these gene sets are summarized in **Supplementary Table 4**  Click here for additional data file
Genes (15): CYP1B1, CXCL6, DOCK10, GPR62, ADCY7, TMEM144, ACSBG1, GPR37L1, PARD3B, CXCL14, ARHGAP24, NTM, ADD3, ABL1, MDGA2

Column: Table_4.XLSX-Glial_cell_type_specific-Unnamed_12
Caption: 2011; Werling et al., 2016. The genes in these gene sets are summarized in **Supplementary Table 4**  Click here for additional data file
Genes (15): ENPP2, ADRB2, MACF1, RAMP1, DCN, TSPAN2, ABTB2, LRMDA, ASPA, ADK, SNTG1, NPAS3, CHRDL1, SOX10, DTNA

Column: Table_4.XLSX-Glial_cell_type_specific-Unnamed_13
Caption: 2011; Werling et al., 2016. The genes in these gene sets are summarized in **Supplementary Table 4**  Click here for additional data file
Genes (15): ACAT2, TTLL7, MAL, DTNA, CD300A, FRMD4A, SLC4A4, GIMAP4, OPALIN, AGL, HEPACAM, PLA2G5, MACF1, FN1, LRRC4C

Column: Table_4.XLSX-Glial_cell_type_specific-Unnamed_14
Caption: 2011; Werling et al., 2016. The genes in these gene sets are summarized in **Supplementary Table 4**  Click here for additional data file
Genes (15): P2RY12, ADH5, AGPAT3, TMEM63A, SLC1A2, SLC4A4, APOE, ST18, PCDH15, GRAMD2B, AGO4, NHSL1, CEBPD, PLAUR, ERBB3

Column: Table_4.XLSX-Glial_cell_type_specific-Unnamed_15
Caption: 2011; Werling et al., 2016. The genes in these gene sets are summarized in **Supplementary Table 4**  Click here for additional data file
Genes (14): MSI2, MMP12, HS3ST4, MYRF, GRID2, PIP4K2A, ADAMTS4, GLUL, AGPAT5, ADI1, AHR, ACTA2, CNTNAP1, SLC25A18

Column: Table_4.XLSX-Glial_cell_type_specific-Unnamed_16
Caption: 2011; Werling et al., 2016. The genes in these gene sets are summarized in **Supplementary Table 4**  Click here for additional data file
Genes (15): BHLHE41, KCNQ3, SLC1A3, PADI2, AIF1, SLC15A2, BMPR1B, ADO, CA10, ISLR, AHCYL1, DPP10, ELMO1, ELOVL7, STAB1

Column: Table_4.XLSX-Glial_cell_type_specific-Unnamed_17
Caption: 2011; Werling et al., 2016. The genes in these gene sets are summarized in **Supplementary Table 4**  Click here for additional data file
Genes (15): MMP16, SRGAP2B, RORA, GPC5, OSMR, SLCO1C1, CXCL8, AIM2, ADSS1, SLC24A2, SPARCL1, ELOVL1, PPP1R14A, F3, AIFM2

Column: Table_4.XLSX-Glial_cell_type_specific-Unnamed_18
Caption: 2011; Werling et al., 2016. The genes in these gene sets are summarized in **Supplementary Table 4**  Click here for additional data file
Genes (15): SFMBT2, PLP1, RTKN, PPP2R2B, AGAP1, C1R, SORBS1, ALOX5AP, PPP1R3G, AGPAT4, FXYD1, EPAS1, SFXN5, CCL22, AK3

Column: Table_4.XLSX-Glial_cell_type_specific-Unnamed_19
Caption: 2011; Werling et al., 2016. The genes in these gene sets are summarized in **Supplementary Table 4**  Click here for additional data file
Genes (15): BRINP3, ALOX5, PLXNB3, CYBB, FMNL2, SRGAP2, GPM6A, DCLK2, ALOX5AP, CARNS1, AKT2, ALDH9A1, ITPR2, BCAS1, FZD2

Column: Table_4.XLSX-Glial_cell_type_specific-Unnamed_20
Caption: 2011; Werling et al., 2016. The genes in these gene sets are summarized in **Supplementary Table 4**  Click here for additional data file
Genes (15): ZCCHC24, CPM, SORL1, GAL3ST1, CEND1, ANGPTL7, CTNND2, LRP1B, SIK3, TGM2, ANGPT4, MERTK, AKAP10, NPAS3, ALDH7A1

Column: Table_4.XLSX-Glial_cell_type_specific-Unnamed_21
Caption: 2011; Werling et al., 2016. The genes in these gene sets are summarized in **Supplementary Table 4**  Click here for additional data file
Genes (14): GJA1, BCAS1, TMEM144, CD9, ADAM28, AP1B1, CAMK1, COL5A3, SLCO1A2, GJB6, NLGN1, ALDOC, ANKRD13A, SIRPA

Column: Table_4.XLSX-Glial_cell_type_specific-Unnamed_22
Caption: 2011; Werling et al., 2016. The genes in these gene sets are summarized in **Supplementary Table 4**  Click here for additional data file
Genes (15): C3, PLP1, HAPLN1, APAF1, EDIL3, CD38, ANKRD28, ALPK1, RGS2, CHST11, KLK6, LY96, MSI2, SRPK3, PRKG1

Column: Table_4.XLSX-Glial_cell_type_specific-Unnamed_23
Caption: 2011; Werling et al., 2016. The genes in these gene sets are summarized in **Supplementary Table 4**  Click here for additional data file
Genes (15): DSCAM, PITPNC1, APH1B, FMN2, EVI2A, AMER2, MAML3, MOBP, CPM, ANLN, TGM2, DAAM2, TNFRSF1A, SLCO1C1, RFX4

Column: Table_4.XLSX-Glial_cell_type_specific-Unnamed_24
Caption: 2011; Werling et al., 2016. The genes in these gene sets are summarized in **Supplementary Table 4**  Click here for additional data file
Genes (14): DIAPH2, LRRTM4, TNIK, OMD, RAPGEF4, PLA2G4A, CLU, ANO10, LAMP3, APOBEC1, FA2H, PAPSS2, IL1RAPL1, AMPD3

Column: Table_4.XLSX-Glial_cell_type_specific-Unnamed_25
Caption: 2011; Werling et al., 2016. The genes in these gene sets are summarized in **Supplementary Table 4**  Click here for additional data file
Genes (15): ARHGAP17, CSF1, ANO4, SLC15A2, RYR3, CLDN11, CALR, AMT, GPR37L1, LDLRAD4, CSRP1, ADGRV1, FRMD5, GSN, CSMD1

Column: Table_4.XLSX-Glial_cell_type_specific-Unnamed_26
Caption: 2011; Werling et al., 2016. The genes in these gene sets are summarized in **Supplementary Table 4**  Click here for additional data file
Genes (15): CACNB2, ARHGEF10L, AGT, AP3M1, SLC7A2, PTGDS, CYFIP1, TTYH2, PRKCQ, PPP1R3C, ARHGAP30, TNC, SLC25A18, TMTC2, OPCML

Column: Table_4.XLSX-Glial_cell_type_specific-Unnamed_27
Caption: 2011; Werling et al., 2016. The genes in these gene sets are summarized in **Supplementary Table 4**  Click here for additional data file
Genes (15): ASPG, CTNND2, SFXN5, TLR3, ARHGAP4, EHD2, RUNX1, SEMA3D, P2RX7, ARHGEF6, MAML2, TF, UNC5C, DUSP1, AP5Z1

Column: Table_4.XLSX-Glial_cell_type_specific-Unnamed_28
Caption: 2011; Werling et al., 2016. The genes in these gene sets are summarized in **Supplementary Table 4**  Click here for additional data file
Genes (15): KCND2, ACSBG1, TNIK, AQP4, EEIG1, CTNNA3, APLP1, GALNT6, ARRB2, SLC7A11, SLC11A1, ACOT11, ATL2, SRGAP2C, TUBA4A

Column: Table_4.XLSX-Glial_cell_type_specific-Unnamed_29
Caption: 2011; Werling et al., 2016. The genes in these gene sets are summarized in **Supplementary Table 4**  Click here for additional data file
Genes (14): HSPB8, MYL9, ZBTB47, SYNDIG1, CCL2, ATOH8, PCDH9, KCNIP4, NINJ2, APOD, HPSE2, PDLIM2, ARSB, ATP1A2

Column: Table_4.XLSX-Glial_cell_type_specific-Unnamed_30
Caption: 2011; Werling et al., 2016. The genes in these gene sets are summarized in **Supplementary Table 4**  Click here for additional data file
Genes (15): CDK18, BAALC, S100A16, BCL2A1, ARFGAP3, GPC5, RFFL, SLC9A9, DCC, APOD, APOE, ARID5A, RNF144B, BMPR1B, PDE4B

Column: Table_4.XLSX-Glial_cell_type_specific-Unnamed_31
Caption: 2011; Werling et al., 2016. The genes in these gene sets are summarized in **Supplementary Table 4**  Click here for additional data file
Genes (14): APOE, TBXAS1, RNF220, BID, GPR17, CLDN11, NRXN1, BMP7, ARHGAP23, HSPA2, LUZP2, PRODH, HK3, RGCC

Column: Table_4.XLSX-Glial_cell_type_specific-Unnamed_32
Caption: 2011; Werling et al., 2016. The genes in these gene sets are summarized in **Supplementary Table 4**  Click here for additional data file
Genes (15): ARHGEF10, SHTN1, GLDN, LHFPL3, HAPLN2, SCRG1, BIN2, COX6B1, AOAH, LTBR, BMPR1A, NCAN, DAAM2, NTM, GLI3

Column: Table_4.XLSX-Glial_cell_type_specific-Unnamed_33
Caption: 2011; Werling et al., 2016. The genes in these gene sets are summarized in **Supplementary Table 4**  Click here for additional data file
Genes (15): GFAP, FMOD, MAGI2, KAZN, ARL2, NDRG2, CLDN9, ATP8B4, CADM1, P2RX7, GJB1, BLNK, TMEM47, ADAMTS4, BMPR1B

Column: Table_4.XLSX-Glial_cell_type_specific-Unnamed_34
Caption: 2011; Werling et al., 2016. The genes in these gene sets are summarized in **Supplementary Table 4**  Click here for additional data file
Genes (15): RUNX3, NHERF1, SLC35F1, CSRP1, ARRDC3, OGN, BLVRA, SFT2D1, CPT1A, NKAIN2, PRKG1, PAQR8, NRXN1, CAPN2, RASGEF1C

Column: Table_4.XLSX-Glial_cell_type_specific-Unnamed_35
Caption: 2011; Werling et al., 2016. The genes in these gene sets are summarized in **Supplementary Table 4**  Click here for additional data file
Genes (14): LSAMP, HDAC11, IL1R1, CA5B, ARSG, CTH, FGF1, NDRG2, ADHFE1, INPP5D, LGI3, CCN2, DPYD, BLVRB

Column: Table_4.XLSX-Glial_cell_type_specific-Unnamed_36
Caption: 2011; Werling et al., 2016. The genes in these gene sets are summarized in **Supplementary Table 4**  Click here for additional data file
Genes (14): MBP, LGI3, COPZ2, NTSR2, NALCN, ASAH2B, CA8, BMP2, AGPAT1, SLC7A10, CSMD3, NKAIN3, MMD2, NKX6-2

Column: Table_4.XLSX-Glial_cell_type_specific-Unnamed_37
Caption: 2011; Werling et al., 2016. The genes in these gene sets are summarized in **Supplementary Table 4**  Click here for additional data file
Genes (14): CTSK, AKAP13, ATP13A4, FGFR3, SOX10, ASPA, THBD, CNP, SLC7A10, CBR3, BTK, SGPP2, MBP, ZNF98

Column: Table_4.XLSX-Glial_cell_type_specific-Unnamed_38
Caption: 2011; Werling et al., 2016. The genes in these gene sets are summarized in **Supplementary Table 4**  Click here for additional data file
Genes (14): ABLIM1, C1QA, LAMB1, LPAR6, ATAT1, CYBRD1, SH3GL3, VCAM1, RYR3, CECR2, DAAM2, ATP1A2, ADSS1, SLC1A2

Column: Table_4.XLSX-Glial_cell_type_specific-Unnamed_39
Caption: 2011; Werling et al., 2016. The genes in these gene sets are summarized in **Supplementary Table 4**  Click here for additional data file
Genes (14): NRXN1, MAP7, FGFR3, EPB41L2, SH3TC2, GJE1, CHRDL1, LYVE1, SNAPC2, ANK3, MLC1, C1QB, ATP10B, AHCYL2

Column: Table_4.XLSX-Glial_cell_type_specific-Unnamed_40
Caption: 2011; Werling et al., 2016. The genes in these gene sets are summarized in **Supplementary Table 4**  Click here for additional data file
Genes (14): SLC45A3, GRAMD2B, CHST11, GJB1, PID1, PFDN1, ANKRD44, DOCK5, ANXA4, C1QC, SPOCK2, CCDC80, GLIS3, ATP11A

Column: Table_4.XLSX-Glial_cell_type_specific-Unnamed_41
Caption: 2011; Werling et al., 2016. The genes in these gene sets are summarized in **Supplementary Table 4**  Click here for additional data file
Genes (14): ARHGAP26, HTRA1, GAP43, DLG1, CHST2, ENTPD2, ANLN, GABRB1, ABR, TM4SF1, ATP1B3, PLEKHB1, C3AR1, GRIK1

Column: Table_4.XLSX-Glial_cell_type_specific-Unnamed_42
Caption: 2011; Werling et al., 2016. The genes in these gene sets are summarized in **Supplementary Table 4**  Click here for additional data file
Genes (14): FRYL, PRODH, TNNI1, RASSF4, F3, LGALS1, KIF13A, B3GALT5, ARHGAP22, CKB, PRR18, CYBRD1, C5AR1, PIM1

Column: Table_4.XLSX-Glial_cell_type_specific-Unnamed_43
Caption: 2011; Werling et al., 2016. The genes in these gene sets are summarized in **Supplementary Table 4**  Click here for additional data file
Genes (15): SFXN5, FGF14, PLLP, TMEM165, KCNE5, FBXL7, B3GNT9, VAMP5, TMBIM1, CSF1R, INSL3, CLDN10, NEBL, LAMP2, CAMK1

Column: Table_4.XLSX-Glial_cell_type_specific-Unnamed_44
Caption: 2011; Werling et al., 2016. The genes in these gene sets are summarized in **Supplementary Table 4**  Click here for additional data file
Genes (15): CSF2RA, GSN, KANK2, CAPN3, SLC7A11, CLU, FAM20A, BCAP31, CST3, SCD, CYP27A1, CCL20, SEZ6L, ST6GALNAC6, CLYBL

Column: Table_4.XLSX-Glial_cell_type_specific-Unnamed_45
Caption: 2011; Werling et al., 2016. The genes in these gene sets are summarized in **Supplementary Table 4**  Click here for additional data file
Genes (15): CASK, C10orf90, KNDC1, PACSIN1, CMBL, ARID5B, CX3CL1, HLA-E, ARHGEF4, CASP1, RANBP3L, TNC, BET1, PRUNE2, ST6GALNAC3

Column: Table_4.XLSX-Glial_cell_type_specific-Unnamed_46
Caption: 2011; Werling et al., 2016. The genes in these gene sets are summarized in **Supplementary Table 4**  Click here for additional data file
Genes (15): CYP46A1, PDE8A, NAT8, ZEB1, CARMIL1, KIAA0040, BFSP2, SEMA4D, ARHGAP26, CASS4, CD9, DOCK10, GK, TLCD1, ARHGAP24

Column: Table_4.XLSX-Glial_cell_type_specific-Unnamed_47
Caption: 2011; Werling et al., 2016. The genes in these gene sets are summarized in **Supplementary Table 4**  Click here for additional data file
Genes (15): BPGM, CD14, NKX6-2, INAVA, MYO1D, PTPRJ, AQP4, GABRB1, EPB41L2, ACSL6, CMYA5, DIRAS3, CBS, CCDC50, BCAN

Column: Table_4.XLSX-Glial_cell_type_specific-Unnamed_48
Caption: 2011; Werling et al., 2016. The genes in these gene sets are summarized in **Supplementary Table 4**  Click here for additional data file
Genes (15): CCDC88B, NKAIN3, ZBTB20, SLCO2B1, CNTFR, ADARB2, TMBIM1, PLXNB3, DGKG, CREB5, BTBD16, DKK1, SASH1, PBXIP1, KIAA1958

Column: Table_4.XLSX-Glial_cell_type_specific-Unnamed_49
Caption: 2011; Werling et al., 2016. The genes in these gene sets are summarized in **Supplementary Table 4**  Click here for additional data file
Genes (14): BTC, COL16A1, CCDC9, DST, PAQR6, SERPINB1, FGF12, GRIN2C, CHN2, MT3, AMPD3, MBNL1, UGT8, DUSP9

Column: Table_4.XLSX-Glial_cell_type_specific-Unnamed_50
Caption: 2011; Werling et al., 2016. The genes in these gene sets are summarized in **Supplementary Table 4**  Click here for additional data file
Genes (15): CRYAB, SERPINE2, CRY2, IL1RAP, CACNA2D4, SPARCL1, BNC2, ADHFE1, NACC2, CNDP1, CCR2, FGFR3, ZFPM2, GJB6, CCR1

Column: Table_4.XLSX-Glial_cell_type_specific-Unnamed_51
Caption: 2011; Werling et al., 2016. The genes in these gene sets are summarized in **Supplementary Table 4**  Click here for additional data file
Genes (14): CCR2, GPM6B, CACNB2, FBXO2, CA2, S100B, PDGFRA, ST18, RSAD2, CSPG5, RFX4, AGT, EMCN, CD74

Column: Table_4.XLSX-Glial_cell_type_specific-Unnamed_52
Caption: 2011; Werling et al., 2016. The genes in these gene sets are summarized in **Supplementary Table 4**  Click here for additional data file
Genes (14): CAMK2G, GLDC, SP100, SLC35D2, SIRT2, MYO1D, CD14, AHCYL2, CTH, SAMSN1, MEGF11, CATSPER2, MFAP3L, FZR1

Column: Table_4.XLSX-Glial_cell_type_specific-Unnamed_53
Caption: 2011; Werling et al., 2016. The genes in these gene sets are summarized in **Supplementary Table 4**  Click here for additional data file
Genes (15): CLU, NTNG1, CPOX, CADM1, TBC1D22A, CCL8, CCDC28B, CD163, CTNNBIP1, RGS5, SLC12A5, HHIP, SLC7A2, P2RY14, SHISA4

Column: Table_4.XLSX-Glial_cell_type_specific-Unnamed_54
Caption: 2011; Werling et al., 2016. The genes in these gene sets are summarized in **Supplementary Table 4**  Click here for additional data file
Genes (15): NDRG2, PRELP, CD200R1L, CYP2J2, PYGM, PLPP2, PAQR6, CCNJL, GJA1, IGFBP4, LY86, NTRK2, COL11A1, PDE1C, MAOA

Column: Table_4.XLSX-Glial_cell_type_specific-Unnamed_55
Caption: 2011; Werling et al., 2016. The genes in these gene sets are summarized in **Supplementary Table 4**  Click here for additional data file
Genes (14): CNP, REV3L, CYP4V2, DTNA, LGI3, LPAR1, PDK4, IL13RA1, SPOCK3, RFX4, SLC8A1, SDC2, CD36, CCNYL1

Column: Table_4.XLSX-Glial_cell_type_specific-Unnamed_56
Caption: 2011; Werling et al., 2016. The genes in these gene sets are summarized in **Supplementary Table 4**  Click here for additional data file
Genes (13): KCNH8, CYP7B1, OPHN1, EGFR, CCP110, UNC5B, ALDH2, ZCCHC24, NFIA, IRF4, ANKRD40, SRPX2, CD37

Column: Table_4.XLSX-Glial_cell_type_specific-Unnamed_57
Caption: 2011; Werling et al., 2016. The genes in these gene sets are summarized in **Supplementary Table 4**  Click here for additional data file
Genes (15): CD48, A2M, DDC, IPO13, CCL17, PADI2, ASPNAT, PMP22, ADGRL3, NRG3, SOX9, FUT8, KIAA1755, SEC14L2, CDC37L1

Column: Table_4.XLSX-Glial_cell_type_specific-Unnamed_58
Caption: 2011; Werling et al., 2016. The genes in these gene sets are summarized in **Supplementary Table 4**  Click here for additional data file
Genes (14): NFRKB, CDC42EP2, CLDN10, CX3CR1, HSPB8, CD53, SCD5, C1QB, TRIM2, NDRG4, GFAP, DBX2, MT3, TRIM59

Column: Table_4.XLSX-Glial_cell_type_specific-Unnamed_59
Caption: 2011; Werling et al., 2016. The genes in these gene sets are summarized in **Supplementary Table 4**  Click here for additional data file
Genes (14): ZFHX3, DHRS4, F3, RUNX1, PLSCR1, CD68, SLC9A9, SMOC1, CDK18, ME1, PLCD4, ABCA2, PHLDB1, ATP1A2

Column: Table_4.XLSX-Glial_cell_type_specific-Unnamed_60
Caption: 2011; Werling et al., 2016. The genes in these gene sets are summarized in **Supplementary Table 4**  Click here for additional data file
Genes (14): ID4, BFSP2, FGF1, A2M, ADCY2, COLEC12, LHPP, LRRC3B, CDR2L, DHRS7, PTPRK, CD83, SGCZ, CCN1

Column: Table_4.XLSX-Glial_cell_type_specific-Unnamed_61
Caption: 2011; Werling et al., 2016. The genes in these gene sets are summarized in **Supplementary Table 4**  Click here for additional data file
Genes (15): CENPQ, DLG2, PTPRZ1, TAB2, PARD3B, VPS26C, SGK2, BMP4, PTPRC, SELENOP, CD84, SLC39A12, NAV1, SLC9A9, FMO1

Column: Table_4.XLSX-Glial_cell_type_specific-Unnamed_62
Caption: 2011; Werling et al., 2016. The genes in these gene sets are summarized in **Supplementary Table 4**  Click here for additional data file
Genes (15): PTPN7, CYRIB, DTNA, KCNJ10, BMPR1B, COL9A1, HHIP, CD86, MATN1, SLAIN1, NACC2, GLI3, CEP72, EMP2, A2M

Column: Table_4.XLSX-Glial_cell_type_specific-Unnamed_63
Caption: 2011; Werling et al., 2016. The genes in these gene sets are summarized in **Supplementary Table 4**  Click here for additional data file
Genes (14): PRRX1, ETNPPL, IL6, MT2A, DTX1, CEBPA, SLC4A4, DOCK10, BMP2K, TMEFF2, LONRF3, PLPPR1, CEP97, HTRA1

Column: Table_4.XLSX-Glial_cell_type_specific-Unnamed_64
Caption: 2011; Werling et al., 2016. The genes in these gene sets are summarized in **Supplementary Table 4**  Click here for additional data file
Genes (14): RNF122, TRPS1, RANBP3L, FBP2, GRM7, PAPSS2, CA11, GLUL, ZEB2, ETNPPL, DZIP1L, CERCAM, CENPF, HTRA1

Column: Table_4.XLSX-Glial_cell_type_specific-Unnamed_65
Caption: 2011; Werling et al., 2016. The genes in these gene sets are summarized in **Supplementary Table 4**  Click here for additional data file
Genes (15): CST3, BCAS1, C3AR1, CACNA1G, NKAIN3, CFH, CERS2, KIF13B, PEX5L, ELMO2, MGST1, OGDHL, SHROOM3, CILK1, SYK

Column: Table_4.XLSX-Glial_cell_type_specific-Unnamed_66
Caption: 2011; Werling et al., 2016. The genes in these gene sets are summarized in **Supplementary Table 4**  Click here for additional data file
Genes (15): ADHFE1, POLA2, DOCK2, ATP8A1, AIFM3, SPX, ELOVL2, THRSP, NTM, RGS20, CFP, ATP1B2, ARPC1B, CFL2, TYROBP

Column: Table_4.XLSX-Glial_cell_type_specific-Unnamed_67
Caption: 2011; Werling et al., 2016. The genes in these gene sets are summarized in **Supplementary Table 4**  Click here for additional data file
Genes (15): NFASC, CHADL, TMEM176B, SLCO3A1, STK32A, PAMR1, CH25H, STON2, PLLP, PTOV1, ABCC4, ARHGEF4, EPB41L5, HSD11B1, DOCK5

Column: Table_4.XLSX-Glial_cell_type_specific-Unnamed_68
Caption: 2011; Werling et al., 2016. The genes in these gene sets are summarized in **Supplementary Table 4**  Click here for additional data file
Genes (15): MFAP3L, CLCN5, TTYH1, PAMR1, CHDH, HDAC9, LGI4, EPHX2, HUWE1, CNTN1, TAPBP, CLMN, ASTN2, PXK, C16orf89

Column: Table_4.XLSX-Glial_cell_type_specific-Unnamed_69
Caption: 2011; Werling et al., 2016. The genes in these gene sets are summarized in **Supplementary Table 4**  Click here for additional data file
Genes (14): ABCA9, EXOC3L4, ITGB5, PARD3, CLEC4A, TUBA4A, SPARCL1, CLDN14, GLUD1, CHN2, TMT1A, PALD1, SMO, CNDP1

Column: Table_4.XLSX-Glial_cell_type_specific-Unnamed_70
Caption: 2011; Werling et al., 2016. The genes in these gene sets are summarized in **Supplementary Table 4**  Click here for additional data file
Genes (15): AIFM3, LRRN1, FMN2, TNFRSF1B, CHST3, PRKCA, CA2, SNTA1, MAP4K4, GNPTG, MED13L, EYA1, SLC12A2, SSBP1, CLEC5A

Column: Table_4.XLSX-Glial_cell_type_specific-Unnamed_71
Caption: 2011; Werling et al., 2016. The genes in these gene sets are summarized in **Supplementary Table 4**  Click here for additional data file
Genes (15): CLASRP, LIMS2, FABP7, RANBP3L, AXL, BCAS1, CLEC6A, PLEKHH1, NHSL1, PAQR6, SHROOM3, PDZD2, CPED1, ZBED4, TACC1

Column: Table_4.XLSX-Glial_cell_type_specific-Unnamed_72
Caption: 2011; Werling et al., 2016. The genes in these gene sets are summarized in **Supplementary Table 4**  Click here for additional data file
Genes (15): COTL1, ADORA2B, CLDN11, PTPN6, ATP1A2, GALNT13, ZNF483, SEMA3B, PDZRN3, PLPP3, FAM107A, ATM, TMEM182, DNAJC6, NFIA

Column: Table_4.XLSX-Glial_cell_type_specific-Unnamed_73
Caption: 2011; Werling et al., 2016. The genes in these gene sets are summarized in **Supplementary Table 4**  Click here for additional data file
Genes (14): CLGN, CACHD1, FAM161B, RASGRP3, DCT, PTGDS, CBR3, ARPC1B, PLD1, TP53INP2, MED12L, DGKB, ETV6, CRADD

Column: Table_4.XLSX-Glial_cell_type_specific-Unnamed_74
Caption: 2011; Werling et al., 2016. The genes in these gene sets are summarized in **Supplementary Table 4**  Click here for additional data file
Genes (14): GCGR, HHIP, EPHX2, KAT2B, VAMP8, MKNK1, TCF12, ABCA8, CABLES1, HLF, CREG1, FAM181A, ME1, CNP

Column: Table_4.XLSX-Glial_cell_type_specific-Unnamed_75
Caption: 2011; Werling et al., 2016. The genes in these gene sets are summarized in **Supplementary Table 4**  Click here for additional data file
Genes (13): CNTN2, SLC31A2, ARHGAP15, PLCD3, SLC27A1, FAM184A, CRYL1, SCN1A, ACSBG1, CPE, RPH3A, CD4, KCNA1

Column: Table_4.XLSX-Glial_cell_type_specific-Unnamed_76
Caption: 2011; Werling et al., 2016. The genes in these gene sets are summarized in **Supplementary Table 4**  Click here for additional data file
Genes (15): ZNF98, TMEM63A, ABLIM1, SLC4A7, ALOX5AP, FAM184B, ZCCHC24, COMMD6, CSF1R, ABHD2, KAT2B, ZNF536, EDNRB, SCARA3, SLC31A2
